Paper: PMC9314417
Gene lists read by software from the paper's tables and supplementary files (Rummagene). Names were converted to human gene symbols, whatever the organism studied; row order is not kept.

Column: 41598_2022_16763_MOESM2_ESM.xlsx-Sheet1-Unnamed_1
Caption: CTL (Static)). mRNA expression of ICAM-1 was also slightly downregulated by shear (Supplementary Table **S1**)  Supplementary Table S1
Genes (31): HMOX1, IL6, NOX4, IL18, DDIT3, SOD2, GSR, NLRP3, TRIB3, CASP3, VCAM1, HSPG2, SDC1, PTGS2, NOS3, ATF3, ATF4, HSPA5, SDC3, NQO1, KLF2, SDC4, IL1B, TXNIP, EIF2AK3, PPP1R15A, CASP12, ICAM1, CASP9, TXNRD1, SDC2
